Paper: PMC6425151
Source: Rummagene, which extracts columns of genes from supplementary tables. Genes are given as human symbols even where the study used another organism, and not in the table's order.

Column: etm-17-04-2541.nxml--Gene
Caption: in Fig. 3. The top 5 genes ranked according to αadj are listed in **Table I**  The top 5 genes ranked according to αadjOR2A4NKX2-2CLCA1PAX6OR10H2
Genes (5): NKX2-2 OR2A4 OR10H2 CLCA1 PAX6
